Paper: PMC8812255
Gene lists read by software from the paper's tables and supplementary files (Rummagene). Names were converted to human gene symbols, whatever the organism studied; row order is not kept.

Column: fimmu-12-814278.nxml--id
Caption: indicate lowly expressed proteins. Details of the differentially expressed proteins can be found in **Table 1**  Details of differentially expressed proteinsS6B2A6A0A2S1CVU8Q9BWU5Q8NFZ7ECHDC3G3V1N2PPBPA0A173GMX0DMTNI3L4N8UBE2ZITGA2BV<kappa>1FN3KADD2FBXO7D6MJK1HMFT1766SPON1A0A2P9AM94HMBSC9JIS1ANK1RNF123PHOSPHO1LIPEABHD5A0A2I8B3A5SMOC1GGACTGMPRPECRHBMQ9UK54ELANEHIST1H1CPRKAG1A2J1N8P11277A0A024RDT5UBADC1HTRA1P02549SETD7RPIATUBB3HBA1GPD1ADH1BPDK3TOM1COX6B1FAM114A2SHROOM3PKLRD9YZU9DEFA3FABP4TUBA8Q96T46HEL-S-132PQ9P1C5SFRP1SAA1ANP32AB7Z722HBD/HBBJ7LKS8ATP6V1C1LAMC1HEL-S-167mPK4EQ44LEPRE1ARF4PLIN1SERPINB6A0A2P9AMB6PGM3EPXQ53G99CRTAPQ14484U3PXP0CHD7B3VL28HSPA12BSLC2A14HBG1PREPPLOD3IGHV1-18OMDCATHIST1H1BHIST1H1EQ5MAG5F8VWU0Q15063-5B2RMN7SEC24DHEL-S-103RAD23AB5ANL9DKFZp686A0568A0A2U8J907SSR2C1QBPPDPRD3DVD8PLIN4YOD1R3HDM1K4EN30BZW1DPYDSART3Q13789A0A2P9ARK3A0A2R8YGF8ZNF268V5-4IFIT1TMOD1A1E286FAM96BDKFZp686P15220PLATA0A2P9AE27HPGDSSEC23A
Genes (84): ABHD5, ADD2, ADH1B, ANK1, ANP32A, ARF4, ATP6V1C1, BZW1, C1QBP, CA3, CAT, CHD7, CIAO2B, COX6B1, CRTAP, DEFA3, DMTN, DPYD, ECHDC3, ELANE, EPX, FABP4, FAM114A2, FBXO7, FN3K, GGACT, GMPR, GPD1, H1-2, H1-4, H1-5, HBA1, HBG1, HBM, HMBS, HPGDS, HSPA12B, HSPA1A, HTRA1, IFIT1, ITGA2B, LAMC1, LIPE, LRG1, OMD, P3H1, PDK3, PDPR, PECR, PGM3, PHOSPHO1, PHPT1, PKLR, PLAT, PLIN1, PLIN4, PLOD3, PPBP, PREP, PRKAG1, R3HDM1, RAD23A, RNF123, RPIA, SAA1, SART3, SEC23A, SEC24D, SERPINB6, SETD7, SFRP1, SHROOM3, SLC2A14, SMOC1, SPON1, SSR2, TMOD1, TOM1, TUBA8, TUBB3, UBAC1, UBE2Z, YOD1, ZNF268
